Gene lists read by software from the paper's tables and supplementary files (Rummagene). Names were converted to human gene symbols, whatever the organism studied; row order is not kept.

Genes (150): SLC25A48, ENHO, NSG2, CA11, MT-ND6, COL6A2, PLAUR, SLN, SOCS3, SERPINH1, CCK, MAPK8IP2, PLAT, SPP1, CHRNA9, LUM, CA4, COL5A1, SLC1A2, VIM, DGCR6, FAM163B, HMOX1, CHI3L1, ESM1, FXYD1, COL3A1, LYZ, NNMT, SOD2, PRSS23, CHGA, SLC25A18, ANXA1, BTBD17, COL6A3, CTHRC1, BCAT1, GRIN1, CA12, ANXA2, SERPINE1, NUSAP1, COL4A1, TGFBR3L, COL1A2, CEND1, ABCC8, ADM, RASL10A, PSD, PTX3, RUNDC3A, CALY, PLD4, HES6, AKAP12, CCNI2, NDRG2, MMP9, GDF1, IGFBP3, LY6H, CA9, KCNIP2, FXYD7, PCSK1N, AIFM3, MSR1, INSYN1, GPNMB, CCL2, HPR, IBSP, RGS16, CXCL8, PACSIN1, SNORC, ACTL6B, CPLX2, PPP1R1B, SERPINA3, FBLIM1, SYP, FN1, GABRD, MUSTN1, SMC4, PPP1R1A, PLAU, CAV1, ST8SIA3, SST, CKMT1A, TNNT1, IGFBP2, CP, CHGB, OLIG1, CPLX1, HK2, COL5A2, VEGFA, DISP3, MET, UBE2C, LOXL2, MT3, LAMC1, TLCD3B, JPH3, NECAB2, TREM1, SPOCD1, SLC17A7, SMIM45, SNAP25, SNCB, SNCG, TNC, PRODH, TIMP1, VSTM2A, TTC9B, WEE1, C1QTNF4, CD163, SYN1, THBS1, CD44, SPRY1, TNFRSF12A, CPNE6, POSTN, NEU4, ALDOC, ATP1A2, SCG3, ETNPPL, COL4A2, ADGRB1, NAMPT, MT-CYB, NTSR2, CALU, COL1A1, HPCA, PHYHIP, ARHGDIG, GDAP1L1
Column: 40478_2026_2360_MOESM1_ESM.docx-1-Unnamed_0

Genes (29): CAV1, ANXA2, ESM1, CA11, COL6A2, COL1A1, GDF1, ANXA1, HMOX1, CD44, GRIN1, COL5A1, CCL2, FN1, CHGA, CA9, ABCC8, COL6A3, CCK, CHI3L1, COL4A1, GPNMB, GABRD, COL1A2, COL5A2, COL4A2, ADM, CHRNA9, COL3A1
Column: 40478_2026_2360_MOESM1_ESM.docx-2-

Genes (29): LAMC1, SOD2, RGS16, TNFRSF12A, MET, MMP9, THBS1, VIM, TREM1, IGFBP2, PLAU, VEGFA, POSTN, PLAT, PTX3, IBSP, NTSR2, NNMT, SLC1A2, PLAUR, SOCS3, SST, LUM, TIMP1, PCSK1N, TNC, SERPINE1, SNAP25, SPP1
Column: 40478_2026_2360_MOESM1_ESM.docx-2-1

Paper: PMC13591705
